Gene lists read by software from the paper's tables and supplementary files (Rummagene). Names were converted to human gene symbols, whatever the organism studied; row order is not kept.

Genes (29): AHNAK, C1orf21, CAST, CDC25B, CHD8, CNOT12, DOCK6, EIF4EBP2, EIF4H, EPB41, EPB41L2, FLNA, FOXK1, IRS2, MAP2K2, MPRIP, NEDD4L, NFIB, OSBPL11, PCNT, PDXDC1, PHKA2, PRKD3, RTN4, SIK1, SRRM2, SYNE1, TPI1, WDR62
Column: Table1.xlsx-S2b-Unnamed_2

Paper: PMC13236540
